Paper: PMC12232051
Gene lists read by software from the paper's tables and supplementary files (Rummagene). Names were converted to human gene symbols, whatever the organism studied; row order is not kept.

Column: 12967_2025_6711_MOESM1_ESM.xlsx-Supplementary_Table_4-Supplementary_Table_4_Univariate_Cox_regression_analysis_was_conducted_for_the_genes_across_all_13_independent_cohorts
Genes (193): A2ML1 ABCC8 ADARB2 ADH1A AKR1B10 ALPI ALPP ANXA10 APOBEC1 APOH ARX ATCAY ATRNL1 AVPR1B B3GNT6 BEX1 C11orf86 C12orf56 CA9 CACNA1B CACNG5 CALHM3 CALY CAMK2B CARTPT CD300LG CDH10 CEACAM5 CHGA CHGB CHRNB2 CLDN18 COL11A1 COL17A1 COX6B2 CPLX2 CRCT1 CREB3L3 CRYBA2 CST1 CST6 CXCL17 CXCL5 CYP24A1 DHRS9 DKK1 DKK4 DMBX1 DPP6 DSG3 DUOX2 DUOXA2 EGF ELAVL4 EPYC EREG ERP27 FAM135B FEV FMN2 FOXJ1 GABRG2 GABRP GCK GJB5 GJB6 GPR119 GRIA2 GRM4 HAVCR1 HMGCLL1 HOXA11 HOXA13 HOXC11 IFI44L IGF2BP1 INSM1 KCNH6 KCNJ15 KCNJ3 KCNK3 KCNMB2 KIF1A KLK1 KLK5 KLK6 KLK7 KLK8 KRT13 KRT14 KRT20 KRT4 KRT5 KRT6A LEMD1 LHFPL4 LPAR3 LRRC15 LRRC31 LY6D LYPD2 MARCO MGAT4C MOGAT3 MUC15 MUC17 MUC4 NKX2-2 NLRP2 NMU NOL4 NPSR1 NR0B1 NR1I2 NRXN1 NTF4 OGDHL OLFM4 PADI1 PADI3 PAH PAX9 PCSK1 PCSK1N PCSK2 PGC PI3 PIK3C2G PKP1 PLA2G2F PPP1R1A PPY PRKCG PRSS21 PRSS22 PSAPL1 PSCA PTPRN RELN RFX6 RIMBP2 RIMS2 RP1 RXRG SACK1A SCG3 SCG5 SERPINB2 SERPINB3 SEZ6L SFRP1 SH3GL2 SIM2 SLC6A17 SLC7A14 SLC8A2 SMOC1 SOX21 SPAG6 SPOCK3 SPRR1B SPRR2D SPRR3 ST18 STXBP5L SULT1E1 SVOP SYT14 SYT4 SYT8 TCN1 TFF2 TINAG TMEM132D TMEM196 TMEM40 TNNT1 TNR TRHDE TRIM29 UCN3 UGT2A3 UPK1B UPK3B VGLL1 VSIG1 VWA5B2 WDR72 WNT11 WNT7A ZBED2 ZNF831 ZPLD1

Column: 12967_2025_6711_MOESM1_ESM.xlsx-Supplementary_Table_5-Supplementary_Table_5_The_result_of_ridge_regression
Genes (22): A2ML1 AKR1B10 ARX C12orf56 COL17A1 COX6B2 CST6 CXCL5 DHRS9 DKK1 DSG3 EREG KRT14 KRT6A PADI1 PAX9 SACK1A TMEM40 TNNT1 TRIM29 VGLL1 ZBED2

Column: 12967_2025_6711_MOESM1_ESM.xlsx-Supplementary_Table_6-Unnamed_4
Genes (620): AAK1 ABCA5 ABCB4 ABCB6 ACACB ACCS ADA2 ADAMTS12 ADGRG6 ADH1A ADH1B ADM ADTRP AFF3 AGT AHR AIM2 AKR1B10 ALB ALDH3B1 ALDOB ALKBH5 ALKBH8 ALOX12 ALOX5 AMIGO2 ANAPC2 ANKRD22 ANKZF1 ANLN ANO1 ANXA2 ANXA3 AP1M2 APIP APOBEC1 APOBEC3C APOL1 AREG ARF6 ARFGAP1 ARHGAP15 ARHGAP18 ARHGAP29 ARHGAP30 ARID5A ARIH2 ARNT2 ASCL2 ASPNAT ATF3 ATG16L2 ATP1A3 ATP2A3 ATP6V0D1 ATP8B2 ATPAF1 AURKA B2M B3GNT3 BAG3 BAK1 BCAR3 BCAT1 BCHE BCL11A BCL2L1 BEND4 BFAR BIN1 BIRC5 BMAL1 BMAL2 BSCL2 BTG2 BUB1 BUB1B C14orf132 C16orf89 C2orf42 CA12 CA8 CA9 CACNA1D CACNA1H CACNA2D4 CADPS2 CAMK2B CASP1 CASP4 CASP6 CAV1 CBX7 CBX8 CC2D1B CCDC148 CCDC15 CCDC28A CCNB2 CD247 CD36 CD44 CD74 CD96 CDA CDCA5 CDHR3 CDK1 CDKN3 CDX2 CEACAM7 CELSR3 CENPF CENPT CEP55 CHAC1 CHMP2B CHMP4A CHMP4C CHMP6 CHRNE CHST11 CHST12 CHST2 CISD1 CITED2 CKLF CLCA1 CLDN1 CLEC2B CMTM6 CMTM8 COL17A1 COPS7A CRHBP CRY1 CRY2 CSNK1D CSNK1E CTSV CTXN1 CUL1 CXCL10 CXCL11 CXCL5 CXCL9 CYP2C18 CYP2S1 DBP DCBLD1 DCBLD2 DDIT4 DDX10 DEPDC1 DERA DGKZ DKK1 DLGAP5 DLL1 DLX2 DNAH10 DPY30 DPYD DSG2 DSG3 DTX3L DYNLL2 ECT2 EGF EGFR EIF4EBP1 EIF4G1 ELANE EMP1 ENO3 ENPP2 ENPP6 EPOR EPS8 ERAP2 ERBB3 EREG ERN2 ERO1A ERRFI1 ESR2 F3 F5 FAM53B FAM78A FEN1 FGD6 FGF10 FGF9 FGFBP2 FGFR1 FHL2 FLNA FLNB FLRT3 FN1 FNDC3B FRMD6 FTCD FTSJ3 FUBP1 GABARAP GAD1 GALNT10 GALNT16 GAPDH GART GBP2 GDF11 GH1 GHR GIMAP7 GIPR GJB4 GKN1 GLS2 GLUD1 GMPS GNA15 GNAI2 GNAI3 GNB3 GNG7 GP1BA GPC2 GPD2 GPR15LG GPR87 GPRC5A GPX3 GSDMC GSE1 GSK3B GZMB H2AC8 HBEGF HCLS1 HIC1 HMGA2 HMOX1 HNRNPC HOXC4 HPDL HSBP1L1 IAPP ICAM3 ICOSLG IDO1 IFNG IGF2BP2 IGF2BP3 IGFBP3 IL16 IL18 IL20RB IL22RA1 IL33 IL6R IMP3 INHBA INPP4B INSIG2 INSYN2B IP6K1 IQGAP1 ITGA3 ITGA5 ITGA6 ITGB6 ITPR3 JAG1 JMJD6 JSRP1 KANK1 KCNH3 KCNH8 KCNJ10 KDM6B KIAA0513 KIF11 KIF14 KIF18B KIF20A KIF23 KLHDC7B KLHL29 KLHL32 KLK10 KLK11 KLRF1 KPNA5 KRT13 KRT17 KRT19 KRT6A KRT7 KYNU LAD1 LAIR2 LAMA3 LAMP3 LAPTM4A LCN2 LDHA LDLRAD1 LGR5 LIFR LIPE LIPH LLGL1 LOXL2 LRP3 LRPPRC LTBP1 LY6D LYZ MACF1 MAP3K5 MAP4K4 MATK MBOAT2 MCOLN1 MCOLN3 MET METTL14 METTL3 MGST1 MIA3 MICAL1 MIF MMP1 MMP12 MMP14 MMP28 MMP3 MPZL2 MRPL3 MSLN MT1E MT1G MT1H MT1X MT2A MTAP MTHFD1 MUC16 MYBL2 MYC MYD88 MYEF2 MYEOV MZB1 NAT2 NCAM1 NCCRP1 NCEH1 NCKAP1 NDRG2 NDST1 NDUFB2 NEK2 NET1 NGFR NHS NINL NISCH NLRP1 NLRP2 NMUR2 NOD2 NOG NR1D1 NRP2 NT5E NUBPL NUDT12 NUP37 OAS1 OAS2 OASL OLFM4 OXER1 P2RY8 PADI1 PAH PAK3 PARP1 PDE4C PDIA6 PELP1 PGC PGCKA1 PGK1 PGM1 PGM5 PHOSPHO1 PI15 PI3 PI4KB PIK3CA PIP5K1C PITPNA PKD1 PLA2G4C PLAAT4 PLAC9 PLAU PLAUR PLCG1 PLD4 PML POLD3 POLQ POLR3GL POLR3H POPDC1 POPDC2 PPFIA3 PPFIBP1 PPIC PPP1R10 PPP2R3A PPP3CA PRKACA PRKN PRLR PROM2 PRSS3 PTGER2 PTGS2 PTK6 PTPN6 PTPRR PTPRU PYGL PYHIN1 RAB24 RAB27B RAB7A RACGAP1 RAD17 RAPGEF1 RAPGEFL1 RASA1 RASSF4 RDX RECQL RGS16 RGS9BP RHOF RIC3 RIF1 RIPK2 RNF139 RNF166 RNF167 ROBO4 RORA RORB RPTOR RTN1 S100A10 S100A13 S100A14 S100A16 S100A2 S100A6 S100A9 S100P SACK1A SACK1D SAT1 SATB1 SCAMP5 SCEL SCN11A SDC1 SDC4 SDR39U1 SEC31B SELENOM SEMA3C SERP1 SERPINA4 SERPINB5 SERPINB7 SERPINE1 SEZ6L SFRP1 SFTA2 SFXN5 SGSM2 SH3KBP1 SH3RF2 SHC2 SIAH2 SIRAL2 SKIL SLA2 SLC1A4 SLC20A1 SLC22A17 SLC22A3 SLC25A27 SLC25A45 SLC26A11 SLC2A1 SLC2A8 SLC38A10 SLC38A5 SLC40A1 SLC43A2 SLC7A5 SMOC1 SNAP25 SNCG SOCS2 SOD3 SOWAHC SPATA2 SPOCK2 SPP1 SPRN SPRR1A SPRR1B SRC SRXN1 SSX2IP STAT1 STAT4 STC2 STEAP3 STS STX16 STX2 STXBP1 SULF2 SULT1E1 TAFA2 TAGLN2 TBC1D2 TES TFAP2C TFG TFRC TGFB1 TGFBI THAP2 TINAG TIRAP TLE2 TLR1 TMEM145 TMSB10 TNF TNFSF10 TNFSF12 TNNT1 TNS4 TOP2A TP63 TPX2 TRAF1 TREM1 TRIM29 TRIM5 TRIM67 TRIO TRPC3 TRPC7 TRPS1 TRPV1 TSPAN7 TSPYL2 TSPYL4 TXNL4A TYK2 UBA1 UBE2C UCHL1 UCP2 UGT1A10 UNC13B UPB1 USH1C USP19 VAMP2 VCAM1 VCL VDAC1 VEGFA VGLL1 VIRMA WASF2 WASF3 WDR37 WDR5 WIPI2 WNT7B XDH YKT6 YTHDF1 ZBED2 ZBTB17 ZFP36L1 ZFPM1 ZNF148 ZNF488 ZNF557 ZNF571 ZNF589 ZNF683 ZNF831 ZPLD1 ZWINT
